Gene lists read by software from the paper's tables and supplementary files (Rummagene). Names were converted to human gene symbols, whatever the organism studied; row order is not kept.

Genes (7): CDKAL1, FTO, IGF2BP2, KCNQ1, SLC30A8, TCF7L2, THADA
Column: pgen.1003447.s004.docx-0-Locus
Caption: is a well-known European bias, as most GWASs are based on European-derived populations [28]. **Table S1**  Type 2 diabetes-associated SNPs replication demographics. The number of times any publication has found each type 2 diabetes SNP used in this study to be associated with the disease is shown. European populations have the most replications across the majority of SNPs associated with type 2 diabetes. Arabic and American Indian populations have the lowest number of replications.(DOCX)  Click here for additional data file

Paper: PMC3662561
